Paper: PMC8841796
Source: Rummagene, which extracts columns of genes from supplementary tables. Genes are given as human symbols even where the study used another organism, and not in the table's order.

Column: fonc-11-809527.nxml--Gene
Caption: Our CYP3A genetic analyses (see Appendix for methods and **Table 1**)  Patient status for genetic variants in docetaxel pharmacokinetics-related genes that have previously been associated with exposure or toxicityExposure (Reference)ABCB1ABCC1ABCC2ABCC10CARCYP3A4CYP3A5HNF4APXRRXRASLCO1B3
Genes (10): ABCB1, ABCC1, ABCC10, ABCC2, CYP3A4, CYP3A5, HNF4A, NR1I2, RXRA, SLCO1B3
